Paper: PMC6444499
Gene lists read by software from the paper's tables and supplementary files (Rummagene). Names were converted to human gene symbols, whatever the organism studied; row order is not kept.

Column: ol-17-05-4341.nxml--Gene_symbol
Caption: miRNA-mRNA interactions (Fig. 3), of which 34 included downregulated and three included upregulated genes (**Table I**)  Potential miRNA-mRNA interactions in LLC-BMDCsBMPR1ALRRC75BFAM217BAXLPHYHIPFOSBCACNA1EMPP2ZBTB4ADAM11OTUB2NR1D2LYNX1Fhl1Cd4EHD3DNASE1L3SDC3NFATC2TNIKPDE4BBCL7ADUSP16SORBS2THY1CAPN5TRIM58CAMK1DFHDC1SBK1DUSP182900026A02RIKMAPK11SH3PXD2ACECR2SOX4ACSF2
Genes (34): DUSP16, DNASE1L3, MAPK11, LYNX1, FHDC1, SORBS2, ZBTB4, EHD3, LRRC75B, NR1D2, CAMK1D, DUSP18, FAM217B, FOSB, PDE4B, BMPR1A, SH3PXD2A, SBK1, OTUB2, TRIM58, BCL7A, ACSF2, ADAM11, CAPN5, THY1, PHYHIP, CECR2, TNIK, AXL, SOX4, CACNA1E, SDC3, NFATC2, MPP2
